Paper: PMC6193583
Gene lists read by software from the paper's tables and supplementary files (Rummagene). Names were converted to human gene symbols, whatever the organism studied; row order is not kept.

Column: pone.0205073.s003.xlsx-Table_K-Ups_reg_comp; pone.0205073.s003.xlsx-Table_K-Unnamed_5; pone.0205073.s003.xlsx-Table_L-Unnamed_1
Caption: functional processes in which the deregulated proteins are involved (Tables J through L of **S3 File**)  Tables J through L. Summary of IPA analysis results.(XLSX)  Click here for additional data file
Genes (832): LIMS2, CEBPA, NEDD9, COL18A1, LIN28B, RARRES2, SPARC, ELANE, TFAP2A, FOXA1, FILIP1, HOXA4, VPS26B, SKIL, KNG1, ITGB2, PSMB5, AZIN1, OLFM2, HNF4A, PRMT5, VPS18, MYBL2, CFI, NR4A1, MEF2C, CD79B, RXRA, IQGAP2, FKBP4, MYC, RGCC, IGF1R, OGA, HSD11B1, FLI1, MAFK, STK38L, DNMT3B, APOB, PTH, LGALS1, ABCA1, PIAS3, CEBPB, CAT, TNFRSF11A, FAS, IL4, MRTFB, APOC3, WT1, CYTH2, XRCC6, FLT1, E2F4, PDGFRB, TGFB2, IL11, IKBKG, KDR, USP22, ZDHHC7, SLC37A4, CD40, CLDN1, A2M, PURB, MAF, SMAD1, TRA2B, MYCBP, EIF2B2, VCAN, YWHAG, GNRH2, CDC42BPB, ZFYVE9, SLC2A12, GAPDH, ATIC, CTH, GLI2, PPP1R1A, LRP6, ESR1, ANGPT1, INHA, NFE2L2, ZNF148, LOX, SNAI1, CEBPZ, NFYB, ELAVL1, TNF, SP2, IL1A, ATG7, SCARB1, ERCC4, JAK2, RAB7A, DMTF1, NPPB, IPMK, PRKCI, MYH11, FGFR1, ITGA3, IL5, MST1R, S100P, CD40LG, ITGB3, IFRD1, SMAD3, LPXN, SUMO3, GH1, COL10A1, ZYX, CLEC11A, WFS1, CD38, MSTN, ZNF652, TAOK2, ONECUT1, CDK9, BMP6, RAD9A, MED1, MYH10, SETX, ABLIM2, SNED1, PTBP1, ID1, EPAS1, CLDN2, IGF2BP1, POU5F1, SCIN, IGF1, ATF4, DCX, TP73, MCF2, CNGB3, NCEH1, POU2F3, ABCB4, APOA2, P2RY1, SOD1, P4HB, DDIT3, ELP2, SPRED2, ATP7B, MRTFA, NREP, NCAM1, AGT, KDM6B, MTTP, HEPH, LSM1, TAS1R3, PTK2, SLC2A1, KLK3, PALLD, HSP90B1, TBP, STIP1, SPHK1, RETNLB, VLDLR, ACTC1, FOLR1, MAP3K1, PTK2B, MAT1A, GTF2B, RBM5, FOXP3, IL15, CCN1, FOXA2, GSTZ1, MAF1, TGFBR1, ERBB4, PTEN, PSEN1, PTPA, TNFSF13, TXNDC5, CYTH3, FH, IL22, ABLIM1, KCNK9, APBB2, PNPLA8, MCAM, SIN3A, TXN, RFX1, SF1, PRKAA1, PLN, NBN, PLG, FOXJ2, ESRRG, GLIS2, RELA, STAT4, HMGN1, BIRC5, SMARCB1, F2, CTNNAL1, SREBF1, VTN, AK1, F7, ZAP70, RET, DNMT1, EDEM1, GALNT6, DOT1L, TBC1D10A, SMAD7, ABCA4, HAS2, ADIPOQ, CREB3L2, CMA1, FAF1, LGALS3, CST5, LCN2, HSPA5, CXCL12, IGHMBP2, LDLR, PTP4A2, PRKAA2, ATN1, MAPT, PSMA1, RPN2, JUN, NOLC1, ALDH1A2, KLF4, DYSF, LEPR, MDC1, ABI1, PARK7, DAB2IP, CREBZF, PRKCA, FANCC, GPX1, POLG, SUMO2, MAFG, SFTPA2, MED28, TNFSF8, ESR2, NR3C2, FKRP, LASP1, CSNK2A1, KITLG, CASP14, MYCN, TGFBR2, POSTN, SCAP, THOC5, ETS1, PRNP, EFEMP1, PKM, EMP2, PPARGC1A, CALCA, KRAS, SLC12A6, ATP2A1, PRKN, IKBKB, PGR, SRF, NFYC, RAF1, SFRP1, LCAT, THRB, TFCP2, SIX4, AGTR2, SMPD1, PSME3, TOP2B, RETN, PPARD, RICTOR, PTGES, CTBP1, ZBTB7A, MRAS, PRMT1, MYH9, CAV1, CTSB, TGFB1, ARNT, PXN, TSPO, NCF1, SRSF1, CRK, ABCB7, ITGAV, GPR39, ARHGDIG, TFAP4, THRSP, LIPE, MAP4K4, MAP2K3, INPP5D, ABCG2, COMMD1, ANXA7, CYP1A1, IL23A, NFYA, BARX2, IL13, GCK, CLCA2, VRK2, THBS4, ZNF224, HDAC5, AGTR1, ADAM9, DEAF1, H2AX, VAV1, MSH2, GIMAP1-GIMAP5, HEXIM1, IPO9, CDC42, PROC, MLXIPL, AFAP1, CACNA1C, NFIC, TWIST2, RRP1B, C3AR1, EGR1, ERN2, NF1, IL6ST, PRSS3, CD79A, TCOF1, CXCL16, AFF4, MAPK1, IFNG, CD36, SLC16A1, EXOC3L1, TLN1, PRKG1, CREB1, LTBR, KDM4B, CUX1, PTPN23, IRS2, ICMT, VAV3, YAP1, CREB3L1, ESRRA, DRAP1, NTN1, AVP, HGF, XBP1, IDH2, OSMR, H2AZ1, GLI1, CTF1, PLAGL2, BMP2, ZBED1, VEGFA, S100A2, ETV5, SHC1, TSC22D1, RBM17, KEAP1, TP53, IL1B, ENC1, PUF60, NPC1, RUNX1, NOS2, SNAI2, NET1, NRIP1, STIM1, NRG1, EGFR, H1-2, RYK, CLEC4M, RFXANK, XDH, VHL, ACACA, CAV2, APAF1, GFAP, JUNB, SLC29A1, CARM1, ITGA9, SIN3B, RALBP1, ALB, ERBB2, MKX, GNA12, THOC1, CEBPD, PIGA, NFKB1, CNTF, SSRP1, RFX2, PAX3, USE1, EP300, LIPC, AKT1, CD28, MAP2K1, CNGA3, HMGA1, RNF139, SPTBN1, PLCL2, RCE1, BRD2, HIF1A, SERPINB3, IL6, PAK4, MYCL, MYOC, RHOJ, CYTH1, IL3, ARFGEF2, AKT2, FAAH, EZH2, BMP7, PITX2, GPD1, PPID, SRSF2, AR, SMARCA4, NANOG, PPBP, TRIM54, NUPR1, GTF2H4, TAL1, PLP1, WNT5A, GATA6, PDGFC, HAO1, IL21, DICER1, MIA, ANXA1, LPAR2, PTGS2, CFB, SRI, DNAJB6, MACROH2A1, BAX, TGFB3, PIAS1, APOA1, NFE2L1, GLIPR2, KDELR1, XRN2, IRS1, HOXA10, HSF2, MAD2L2, ANGPT2, ANPEP, FOXM1, EEF2K, SOAT1, ADORA2A, IL17A, NDST2, NME3, FBXO32, RUNX2, SGMS2, MAPKAPK3, PDPK1, TRG, RASSF1, GFI1, ALOX15, NGF, TNFRSF10A, PLAU, TERT, ITGB1, ETV4, HNF1A, PNPLA2, PPP3CA, PLPP3, ELOC, BSG, HTT, PLTP, HOXA7, SLC25A13, LPL, NR1I2, PPIA, PIN1, HOXB8, TUBB1, PKIA, MTPN, HNRNPA2B1, ATM, AGXT, YBX1, SATB1, NSD2, ERBB3, LIF, POLR2A, TWIST1, FECH, SEMA7A, SIRT1, SEMA4D, NAP1L1, MLH1, HCAR1, HSPG2, HFE, DEF6, PIK3CA, DISC1, MAPK7, NFE2L3, PFN1, LEP, BDNF, PLAUR, NOTCH1, LRP1, CALR, SOX11, MAPK11, MTOR, MAP2K4, PGK1, COL4A3, ARID5B, E2F1, FANCD2, FGF1, ACACB, FGF10, AEBP1, IDH1, PSMD4, EPO, EIF2AK3, INS, FGF19, OTX2, MAP2K7, ZNF76, BCAP31, ITGA7, FXN, FBN1, SOX2, NR1H3, FUT7, NFKBIA, CD44, OTUD7B, KAT5, APOBEC1, MTG1, LOXL2, DBI, DOHH, BCL2L1, IL2, NR0B2, HNF1B, PACS2, PIWIL2, BAG4, GIT1, RHO, ENG, NOTCH3, FAM3B, ZBTB46, CDKN2A, TRD, CHUK, TIAM2, REL, CCN5, TCF3, NR3C1, SNCA, EHD1, FERMT2, ROR1, PLAA, NEUROG1, INSR, CETP, RAC2, SELENOS, ENTPD5, APP, POU2F1, SP1, HSF1, PHB2, NCK2, FOXO1, ITGB5, PDX1, APOE, MYOCD, MYL11, PLCL1, RARA, ATF6, CR1L, CFTR, EDN1, COL6A1, ALKBH5, SP3, CDKN1A, NDUFA13, CCL3, LAMC1, MAPK14, MECP2, S100A4, PML, PRL, ATF6B, CHD5, RAC1, CTNNA1, PLIN5, WNT1, MYB, FN1, NPR1, ACVRL1, PPARG, ELOVL2, SYVN1, FST, CASP1, ADRA1D, NEDD4, IPCEF1, PODXL, ABRA, SREBF2, ATP2B2, MAPK9, RLIM, NEIL2, RTN4, PTP4A3, GALNT3, NRAS, CTSD, CR1, ADRA1A, LMNB1, THY1, FGF2, CTNNB1, MTBP, CUL4B, S100A10, PRKCE, KLF1, ADCYAP1, RXFP1, GAST, NR1H4, GNA15, MMP9, KIF26B, DST, KDM8, RNF17, QKI, PPARGC1B, SRC, FOXA3, IL6R, GDNF, GFUS, LRP8, TFEB, GPER1, ACOX1, ADRB1, TGFA, RAP1B, IGFBP4, PDGFB, HNRNPU, ACTA2, YY1, SPRY4, FMR1, MBD2, INSIG2, AHR, STAT3, FOS, MED13, PPIG, SPI1, PLIN1, FDFT1, POU2AF1, MKNK1, LMO4, ERG, OSM, RPRD1A, PPARA, NR5A2, EGF, HRAS, ILK, CFD, SERPINE1, MAFF, HSD17B13, TAF4B, PRDM1, LRPAP1, CSF2, ABLIM3, MAFB, PDK4, SMAD4, SLC13A1, C5, GPI, ARHGEF12, HNRNPAB, SCGB1A1, KDM5A, ALDH2, TUBB3, BBC3, GAB2, UBA2, PCBP1, CASQ2, ADAMTS12, ACE2, MXD1, DPP3, PPM1A, PDIA6, HBEGF, RHOA, NRP1, DCN, SFRP4, MMP1
